Paper: PMC11861771
Source: Rummagene, which extracts columns of genes from supplementary tables. Genes are given as human symbols even where the study used another organism, and not in the table's order.

Column: 12672_2025_1964_MOESM5_ESM.xlsx-Supplementary_Table_2-Unnamed_1
Genes (52): METTL5 WTAP YTHDC2 ALYREF DNMT1 HNRNPC NSUN6 NSUN5 YTHDC1 RRP8 ALKBH3 NSUN7 TRDMT1 HNRNPA2B1 ALKBH1 CBLL1 DNMT3A ZC3H13 DNMT3B YTHDF1 FMR1 TRMT10C METTL3 NSUN4 LRPPRC IGF2BP2 YTHDF2 RBM15 FTO TRMT6 NSUN3 METTL14 VIRMA WDR4 TRMT61A RBM15B TRMT61B YTHDF3 IGF2BP3 IGF2BP1 METTL4 METTL16 YBX1 METTL1 TET1 NOP2 ALKBH5 NSUN2 TET2 TET3 SAMTOR RBMX

Column: 12672_2025_1964_MOESM6_ESM.xlsx-Supplementary_Table_3-Unnamed_1
Genes (319): CXCR4 GSK3B PIK3R1 RHOA NFE2L2 BMF AKT2 PDK4 BID SPHK1 BIN1 LGALS1 CSNK2A1 FOXA1 RHOG STAT3 SFN ITGA8 RBL2 GLUD1 ITGA6 EEF2K PPP2CA FBLIM1 MCL1 LRP1 BUB3 SERPINE1 TSC2 MYC F10 BIRC5 PTPN1 TNFSF10 IGF1R TWIST1 CEACAM5 PXN RAC3 MMP2 PLAT CEBPB PIP5K1C ROCK1 BAK1 BAX TLE5 MAPK8 IGF1 RELA STK11 NTRK3 BCL2L1 PHLDA2 PIK3CA HRAS CCN2 ITPRIP DYNLL2 MGAT5 PCNA S100A4 PIN1 CASP6 DLG1 PLK1 CPT1A CSK CDC42 CASP10 SIRT3 HTRA1 CCN1 CASP3 CDH1 ANKRD13C FADD RAF1 NGF PPP1R13B CCR7 PRKCI MTA1 TLR3 APOBEC3G NRAS CLU EIF2AK3 NTRK1 MAP2K2 ETV4 CLDN1 MYH9 PAK1 RANBP9 CEACAM6 MDM2 ARHGEF7 RIPK1 PBK TIAM1 ZEB2 CRABP2 TP53 EDIL3 CD24 CTTN EEF1A1 AKT1 ELK1 XIAP CHEK2 ZEB1 CCND1 MYBBP1A PTRH2 FER EGFR QSOX1 ACTG1 CFLAR SPIB BAD PTK2 ADCY10 BIRC3 FAS SATB1 PDCD4 SHC1 JUP BST2 GDF2 CASP9 SNAI2 TP73 SESN1 BSG PRDX4 CD63 TRAF2 E2F1 NOTCH1 MAP3K1 PTK2B MYO5A OGT MNX1 BRAF PIK3CB ILK SIRPA CCDC80 EPHA2 IKBKG SETD2 SRC CCAR2 SERPINB1 PLAU COL13A1 RPS6KB1 ZBTB7A MAPK11 YAP1 SFRP1 CEACAM4 OCLN THBS1 PRKACA CAV1 MTDH PARP1 MET KDM3A ANGPTL2 PAK3 DAPK1 TPM1 EHMT2 ABHD4 SIRT6 PRKD1 HMCN1 PIK3R3 SIRT1 TNFRSF12A ITGB3 PIK3CG TP63 BRMS1 SH3GLB1 PTPN11 MAD2L1 RPS6KA3 PIK3R2 F3 CDK11B KLF12 IQGAP1 SLC39A6 ITGA4 CDC25C MAPK3 SOD2 MMP11 BUB1 PLG SESN3 CDH3 VPS37A HMGA1 CPEB2 SMAD4 ARHGDIA ANXA5 SKP2 SMARCE1 CDKN3 RACK1 TSG101 TFDP1 PDGFRB MAP2K1 STK38 FASN ANXA2 HAVCR2 LMO3 BMP6 SP1 RB1 ANGPTL4 UBE2C CALR CDCP1 HSP90B1 NOTCH3 FOXC2 CDKN1B HIF1A ARHGDIB YWHAZ SRSF3 TNFRSF10B CD36 MAPK1 ITGB1 CXCL12 TIMP1 LDHA TNC HMOX1 FN1 CASP8 CASP2 GRHL2 BNIP3L DAPK2 PRP4K PDCD6IP TAGLN CRIPTO PAK4 CXCL8 TGFB1 RAD9A BCAR1 TLN1 EPHB6 ITGB4 ITGA5 ACP1 COL4A2 SDCBP CTBP1 PLAUR GLI2 ATF2 GLO1 ITGAV CDH2 MAVS KRAS AKT3 EZH2 TUBB3 LATS1 RHOC BRCA2 CDK1 ADAMTSL1 EZR PPP2R1A CRYAB CD151 FOXO3 PTEN LPAR1 ITGB5 CDKN1A PAK2 CTNNB1 SCRIB CEACAM3 HSPB1 MUC1 XAF1 ENDOG BAG4 LTB4R2 BCL2 AFAP1L1 RHOQ MAP3K7 TNFRSF1A BCL2L2 PDPK1 PIK3C2B
